Paper: PMC10668984
Source: Rummagene, which extracts columns of genes from supplementary tables. Genes are given as human symbols even where the study used another organism, and not in the table's order.

Column: biomolecules-13-01615.nxml--Significance
Caption: The top 50 upregulated DEGs are listed in order of their significance (−Log10) (**Table 1**)  Top 50 differentially expressed genes (DEGs). The top 50 DEGs, shown in order of their significance (−Log10). For the top 8 induced messenger RNAs * represents a significance (−Log10) with a padj greater than the highest padj reported of 7.67E-289, and listed in the analytics as 0SNRKCBX4BHLHE40ANGPTL4LONRF3NET1MSX1EIF2AK3MAFKVCLEPHA2EDN2SRFPLK3POLEMAP3K14IER5BACH1ZFP36L1SERTAD2ITPKBKLF11THBS1PISDSGMS2
Genes (24): ARID5A ATF3 BTG1 BTG2 CCN2 CISH CREM DUSP8 ERRFI1 F3 FOSL2 GADD45B IRF8 JUN KLF6 LONRF1 MAFF MYC NFIL3 PCDH9 PIM1 PIM3 STAT3 TGIF1

Column: biomolecules-13-01615.nxml--Unnamed_4
Genes (25): ANGPTL4 BACH1 BHLHE40 CBX4 EDN2 EIF2AK3 EPHA2 IER5 ITPKB KLF11 LONRF3 MAFK MAP3K14 MSX1 NET1 PISD PLK3 POLE SERTAD2 SGMS2 SNRK SRF THBS1 VCL ZFP36L1
